Paper: PMC12446972
Gene lists read by software from the paper's tables and supplementary files (Rummagene). Names were converted to human gene symbols, whatever the organism studied; row order is not kept.

Column: mmc2.xlsx-Clust_results-Unnamed_1
Genes (1061): BAD, ARMCX2, MECR, PDHX, QARS1, RHOT2, MRPL41, PPP6R2, ZSCAN18, SCRN2, NDUFS6, BCR, MAL2, TPD52L1, FBP1, PECR, GSTZ1, D2HGDH, CLPTM1, CLPP, CAMSAP3, DGAT1, RCC1L, QTRT2, HSD17B10, MRPL50, PKLR, MRPL58, SNX8, TMEM177, CLYBL, HEXA, GRB7, MRPL49, CDKAL1, PTPN9, PGP, ZNF687, PRXL2B, LAD1, ACSS2, ATP6V1G1, ASB6, PDE4D, ETFB, CPM, ANK3, COQ5, ACY1, RAB3IL1, UNC13B, NDUFA11, SLIRP, ASMTL, HTRA2, CDC42BPG, GALNS, MORF4L1, UNG, PARS2, UQCRC2, DPP7, MTM1, SLC25A10, FASTKD5, HSDL2, CRBN, BBOX1, MRPS10, SLC25A6, UQCRQ, PIKFYVE, DHRS11, PPOX, MFF, MRPL15, ANK2, ROGDI, UBR3, DHX29, ACSS1, SMPD1, PTPRF, TMUB1, CEACAM1, PIP4K2C, DAP3, NDUFA2, TMEM51, VDAC2, LRPPRC, SLC25A42, PBLD, ADNP, GADD45GIP1, COQ7, PKP4, HADHA, TECR, DPYS, DMAC2L, SPTBN1, MRPL39, VPS26C, MYO7A, PDK4, NCOA7, HMGCL, RGL3, MRPL12, TSPYL1, EBP, TMEM33, ADI1, CTSC, TRAPPC1, ACE2, ITPRID2, SSBP1, COMMD9, CASTOR1, NUP210, ZNRF2, DMXL2, RGN, UNK, KIF1C, MAIP1, LCLAT1, PRDX5, GATD1, PEX16, GGH, CSNK1G3, TMEM192, GFM1, UGT2B7, LYRM4, MAN2B1, PHGDH, SLC25A13, MRPL40, ACADSB, AGXT2, HSD17B12, MRPS11, KLHDC7A, UQCRC1, NAGLU, UEVLD, METTL15, MCL1, PLLP, CLUH, NADK2, MRRF, TMEM120A, DICER1, PHB2, GNS, ACOT11, DHRS13, GLYATL1, AFMID, SNX24, HOOK2, RPRD2, ALDH4A1, TRAPPC4, RXRB, BHMT, DBT, PARD3, ALG3, IMMT, SLC22A11, FGD4, TBC1D17, NNT, SPATA20, HSCB, IDH2, PACSIN2, EMC7, DMGDH, NDUFC2, CHDH, DECR1, CLIC4, NUDT19, CCDC51, ACY3, NME3, PALM3, DNAJC30, MRPS6, ATP5IF1, MRPL34, ASS1, IFT122, ATP6V1F, AP3S2, NUBPL, MRPS34, BAG1, ETFDH, MIPEP, TRAPPC12, MFN1, MTCH2, PATJ, SDR39U1, WDR48, COQ6, EPB41L5, DAB2, MME, MACROH2A2, L2HGDH, HADHB, MRPS2, SH3BGRL2, PLXNB2, C1orf122, ANXA13, RPAP3, ZC3H14, ECHS1, PUM1, SURF1, VPS13A, ATPAF2, MDH2, MYO19, PLEKHA6, TXNDC11, MRPL14, MSRB2, MYO6, MPST, SRPK1, ISCA1, AK2, PDZD11, DDX28, PMPCA, MRPL46, CS, LIN7C, ACSM2A, NUDT4, MRPL55, POLDIP2, ITPR2, WARS2, TAF6L, TUBA4A, TPCN1, EHHADH, TM9SF3, MAN2B2, SCLY, ATP1A1, ATE1, BCAR3, MRM3, CDH16, POR, IFT172, DLST, RAB5C, ATP6V1A, NAXE, EPB41L3, DPF2, CBR4, EPHX1, ALAD, XPC, TOM1, RARS2, STRBP, CHMP7, GPHN, NUDT9, NMNAT3, TMEM126A, ZDHHC5, DAP, ARHGEF10L, ITGA2, VPS29, NHERF2, MRPL13, PSMB7, MRPS14, MTX3, GALM, LARP4B, C11orf52, FIS1, AFAP1L2, MRPS25, MT-CO2, CA4, LACTB, SLC25A20, FXYD2, MTMR11, CCDC93, PDSS2, MROH1, LLGL2, LYSMD1, PAX8, SUCLG2, PDF, CASK, ACAD8, MRPL24, CYP27A1, ATP6V0A1, SLC25A40, HIBCH, SLC25A23, IDH3A, ABCD4, GFM2, LETMD1, PPM1A, EMC2, COX7A2, APOO, DUS2, ERBB2, CTH, ALDH7A1, TEX264, MCUR1, ECHDC3, SIRT3, DHRS7B, ALDH1L2, PTGR3, GPT, RICTOR, H2AX, ACSS3, OGDHL, CCDC22, PDHA1, MRPL44, FN3K, ECI1, ZNF185, PIGO, NFS1, UPF1, EVPL, MDN1, TM9SF1, LONP2, ELP2, SYNE2, TIMM21, VAPA, ATG4B, ABHD14B, MRPL28, MT-ND5, GDAP2, AGPAT5, DECR2, SLC25A5, SYNRG, ARFGEF1, CYP51A1, HSPE1, SELENOT, TST, C8orf82, AKR7L, PLEKHA7, ATP5F1E, ACADVL, ANPEP, APOOL, SLC25A16, RMND1, TMLHE, PCK2, ANKRD27, TBC1D13, NEBL, STUB1, MRPL38, LRATD2, MTARC2, ACSF3, COMMD7, SLC25A1, UBE3B, LSM1, MTPAP, WDR45B, HIP1R, GALT, DNAJC19, CHCHD3, COX5B, ALDH8A1, PODXL, MT-CYB, XPNPEP3, ACAT1, GOSR2, DHTKD1, STOML2, SDSL, MRPS21, MINDY1, GRHPR, NDUFAF2, MICOS13, MRPL27, MTIF2, CBR1, TMEM70, MSRA, SARDH, IVD, TIMM29, LARP4, MVK, ATP5MG, NDUFS4, ENOSF1, OSBPL8, ME3, MRPS27, OPA1, ITSN2, MRPL48, MRPS17, VIL1, TJP2, CGNL1, TUFM, TRMT10C, BCS1L, TP53RK, MACROD1, DRG1, EPM2AIP1, DPM1, NDUFB10, BHMT2, TACO1, CARMIL1, PLGRKT, PISD, ALDH5A1, ELP3, YME1L1, TSLIG3A, BDH2, CADM1, NUDT16L1, TBC1D24, PPM1B, ABHD11, CLN5, MRPS18A, NLRX1, PFKFB2, MRPL2, DLD, MRPS33, SLC17A5, CRYM, EMC4, DLAT, ACOT8, COBL, SNX29, MYO5B, RHBDD2, ACOX2, COQ8B, NQO2, PAPSS1, PIP5K1A, SUMF1, IQGAP2, COQ8A, FABP3, CISD1, ARSL, KLC2, PXMP2, SMIM20, TMT1A, LZTFL1, RAB10, DHRS1, TKFC, NDUFB5, ECH1, MTX1, TBCD, ENDOG, PTGES2, REXO2, IRF6, WDR35, MTIF3, GFER, TOMM40, TRIP11, PKP2, MAOB, ATP5MF, ATAD3A, DNAJC11, GCDH, QDPR, BAIAP2, MYO7B, SETD3, DCAF1, ADD3, ACAD9, ATP5F1B, DARS2, NAT8, OSGEP, TFB1M, UPB1, GLA, PTPMT1, GHITM, SDC1, IDH3G, POM121C, SDHA, CYB5R1, SCO1, DHX40, MLYCD, MRPL3, PNPLA6, PSMG3, AIFM1, FASTKD2, GM2A, MRPL11, DHX35, MRPS24, ZNF326, MMUT, AGPAT3, SCRIB, ATP6V1E1, TIMM13, TRAPPC5, MTRES1, SLC4A4, NDUFA9, UQCC2, CARS2, PAFAH2, FHIT, ATP1B1, SF3B5, HSPD1, DGLUCY, THNSL1, SLC47A1, SPRYD7, NHSL3, MTX2, DSP, AHCY, DCAF5, ATP6V0D1, ACOX1, COTL1, ABLIM1, AKR1C2, ISCA2, PLXNB1, ATP5MK, MRPL54, GALK1, WLS, VPS13D, ADCK5, ECI2, PMPCB, DHRS4, SLC25A11, ATP11C, HSD17B8, NDUFA13, GOT2, NUDT8, SUGP2, ATP5PB, FTCD, MARS1, CPT2, TRAPPC11, SLC27A2, COMMD5, COA6, BTD, RDH12, TRAPPC10, BPHL, SH3YL1, MRPS28, NENF, TTC21B, SLC25A46, PPP4R3A, ASPSCR1, COMTD1, CLMN, ACADM, TRIM2, NF2, FBXL18, UGT1A9, SIAE, NDUFS3, ATP6V1B2, SNX13, PDP1, GGCX, GK, FAHD2A, WWOX, TARBP1, RBM47, IFT140, OXA1L, EMC3, STX3, CYB5B, PCCA, SLC25A35, TBC1D10A, OCLN, YES1, CSTF3, SUMF2, PPP1R10, GOLGA4, ADGRG1, MRPL43, WDR7, COX5A, LONP1, SLC2A5, GTPBP6, ARMC1, NIPSNAP1, RETSAT, MGST3, ATP5PO, CDHR2, NPLOC4, COX4I1, MFN2, HIBADH, ABAT, HINT2, ABCD3, GALNT11, GLTP, MGAM, FRK, BLTP2, LRPAP1, ACO2, SEPHS2, CHUK, ATP5PD, NDUFV2, DNAJA3, PPA2, UXS1, PTCD3, TPRN, ABCB1, ACO1, ATP5PF, MRPS15, MCCC1, COA3, NTMT1, MRPL9, ARSD, MRPS18B, UQCC1, MRPS9, ATP6V1H, GLS, PRPF38A, PRORP, TRAPPC3, MT-ATP6, TRIM33, PDE4DIP, ACADS, PSMG1, ABCB7, ACSM2B, MT-ND4, DHODH, MTMR3, CHID1, TFAM, SUPV3L1, NARS1, COX6B1, DENND1A, SLC30A9, ACAA1, FMO1, NDUFB7, DNAJB12, SLC25A3, PPP4R2, TXNRD2, RIDA, ATP5F1D, SELENOO, PHF6, PDE12, SLC3A2, MMAB, ERP29, AKAP1, WDR13, PDK2, C1QBP, MTG1, TPRKB, MCCC2, ARSB, UQCR10, RAB11FIP3, GNL3L, LGMN, VPS35L, SFXN2, ECHDC2, DIABLO, AGK, SCIN, PRDX3, AFG3L2, IBA57, PGAM5, PNPT1, AMACR, CYC1, KRT78, ARHGAP35, ARHGEF28, TIMM50, PEPD, USP4, RMC1, NAXD, LYPLAL1, CTBS, PUS1, NMNAT1, ADH6, CUBN, HAGH, PCK1, CPT1A, PSMB6, AKR1A1, IDH3B, GDA, LZTR1, WDR45, MRPL19, NDUFA7, SNX30, COQ9, CRYZL1, KGD4, MRPS5, SULT1C2, TARS2, DHX57, MRPL18, RRAS2, NDUFS8, MRPS35, ARFIP1, ETFA, NDUFAF7, VDAC3, MRPL16, PEX1, FASTKD4, DLG3, PHB1, SDHB, PDK3, SUOX, SLC25A4, LDHB, SPG7, EARS2, NAA16, MRPS31, SFXN5, CLN6, OGDH, XYLB, HACD3, ATP5F1C, TSFM, PC, CYSTM1, SGSH, TXN2, IARS2, KIF12, ATP5F1A, TRAPPC8, MSI2, EMC8, TMEM63A, CHCHD6, HAX1, FMC1, KIF13B, TOMM22, LIN7A, FMR1, TOR1A, LETM1, PLEKHG3, MRPL21, VWA8, PRKAG2, AQP1, SLC2A9, PHACTR4, OSBPL2, RAB29, RELCH, QPRT, ARHGAP24, SEC13, LMF1, USH1C, FARP2, FBP2, SYNJ2BP, MRPL17, YARS2, TIMM23, DHCR7, MRPS22, CCDC90B, GPD1, LACTB2, NDUFAF4, FAHD1, ALCAM, GGT1, TRPM4, BCAT2, MRPL37, ENTPD5, MTMR10, SLC3A1, NDUFB8, ABCC2, LRRC8D, RABL6, ACE, IP6K1, PTPN13, DERA, ATP6V1D, OAT, DCAF11, DDC, MRPL1, TOMM34, ABHD6, ACAD10, MBLAC2, LRP2, CLPB, UQCRB, ERBIN, TIMM44, AKR7A3, FARS2, AUH, GATM, NDUFS7, AOC1, FOXRED1, MRPL4, ABHD10, SPRYD4, EYA3, CRAT, BABAM2, MRPL47, PDZK1, SVIP, TTC39B, GAK, CLPX, ALDH2, APEH, IDH1, ACSL1, SAMM50, SUCLG1, NQO1, MCAT, AMN, SULT1A1, NDUFA5, MRPL20, SCP2, PEX6, TIMCC, PAPSS2, NDUFS2, ATPAF1, MPC2, MTHFS, PTP4A2, STARD7, MIMS2, ACOX3, TRAPPC9, CELSR1, EMC1, MRPS16, NHLRC3, GCHFR, MRPS7, HDHD5, BKGD, UCK1, RENBP, LARS2, EPHX2, MARCHF5, SIPA1L1, GALNT7, CTSA, NDUFB3, PREB, HYCC2, MRPL30, FDX1, OCIAD1, GATB, ATP5ME, PEBP1, HNRNPA2B1, GSTK1, BAK1, TIMMDC1, GRSF1, PALS1, CROT, MRPS23, APIP, BORCS5, ALDH18A1, SLC25A22, SMARCD1, CDH1, NEU1, AK4, MRPL22, MMAA, TMF1, ARHGAP5, LYRM2, NDUFA8, HACE1, COMMD8, MOCS1, MRPL23, ACOT1, SORD, TIMM10, MRPS26, VANGL1, NBEAL1, MRPL45, FUCA1, ABCB8, HADH, TOR3A, SPTAN1, EEF1E1, IFT88, ADD1, CYCS, GLUD1, IDI1, JUP, MGMT, STARD10, SLC22A2, BCKDHA, MCEE, SLC25A21, MT-CO3, TOMM20, CADPS2, ALDH3A2, CA12, PCYT2, DENND10, ISOC2, PEX3, LAMTOR1, PPP1R21, SCO2, SARS2, NDUFA6, FH, TBC1D4, SUCLA2, LCN2, MIA3, CRPPA, RDH11, ARMC10, LYZ, ARFGEF2, FECH, TIMM22, PITRM1, DMXL1, ACOT13, NAGA, PSME3, NARS2, HDHD3

Column: mmc2.xlsx-Clust_results-Unnamed_4
Genes (1197): FBXO6, EIF3G, CCAR1, CMTR1, RPL27A, TUBA1C, ARL8A, COPA, RRM1, CXorf38, HNRNPL, TRIM28, TAF4, RECQL, G3BP1, CYBC1, NSF, TMEM128, DDX17, TAF7, FKBP1A, RBM12, CAMK1, PSMB9, PCMT1, TRA2A, CD2BP2, TMEM214, LTN1, ADGRF5, LRRC8C, RAP1GDS1, RPS13, CYGB, HIF1AN, MED14, PREP, NUP155, MYO18A, FKBP10, PDCL3, APOA1, ARR3, EWSR1, IMPDH2, CLIC2, ARHGEF15, DNAJC17, P3H1, HNRNPC, AGRN, TRIM5, NIPBL, ADIRF, CAMP, NMI, FAU, TP53BP1, GFUS, YWHAQ, OGFR, TOR1AIP1, FLT1, MRE11, HNRNPU, ICAM1, CEMIP2, HLA-E, RANBP1, PRPF40A, RPS3, SPARC, MLKL, PSMB3, MAD1L1, RPLP0, MFSD1, UBLCP1, VRK2, CPN2, HAS1, COL21A1, PFDN2, THRAP3, SRSF7, ADAR, ACBD6, PYGB, HNRNPK, IPO7, CFAP20, SHC1, CTU2, UNC119B, RBM8A, PPIB, DTX3L, A2M, POFUT2, NPM1, ZFP91, CA3, HECTD1, IFIT2, ILF2, DCPS, HFE, DDX46, TYMP, F12, PPP1CA, NDRG3, TBXAS1, SF3A2, STX4, SH3GLB1, NSFL1C, FEN1, MAP4K4, VWA1, PKD2, CDK13, EIF2AK2, PRPF4, YIF1B, RNASEL, IRAK4, RPN1, LANCL1, STK39, CAND1, LSM6, LMAN2, ATG7, PSMB8, HLA-DQB1, RECQL5, TBCC, RPS14, CCS, ADD2, UBE2K, ATG9A, RAB13, HPS5, PYGL, APOA4, PLPP3, TP53I11, ARAP3, RAB6A, EIF3L, CPN1, AP5Z1, TRIM38, RAB14, RPL12, RPS9, OAS2, DDX41, ERAP1, PPP2CB, HARS1, FRMD8, CASP3, CYBA, LGALS9, PSMD5, TRIQK, AP3M2, RPS4X, RPL34, ATP2A2, YARS1, RPS11, CHD4, FBXW11, EEF1B2, NUFIP2, PREX1, SMC5, HM13, RPS7, BTF3, CAMKK2, XRCC6, TUBB, TGM2, NSUN2, PDE2A, TPPP, RPS3A, MTCL2, NECAP2, RPS27, AMPD3, EIF2S1, GIMAP7, SH3BP5L, ABCF1, RPS6, SRI, TEP1, IRGQ, TGOLN2, BLOC1S4, RPL27, PAK1IP1, NAE1, ABRAXAS2, RPL4, RPS5, OTUD4, GEMIN5, RASA1, SBDS, NCBP1, QSOX1, ADAM9, POGLUT2, HVCN1, LRRC40, LGALS3, MAP2K1, RHOB, DDB1, ERAP2, NOVA2, HMGN4, TPT1, ISY1, NUCB2, MYO9B, NOB1, DDX47, RNF40, HP, S100A11, NONO, MTDH, PURB, RPL7, SELENOH, S100A16, NUP133, SCYL1, CUTA, AKAP13, DPY30, HBS1L, NCOA5, DDX24, YWHAB, CAD, F2, SLC12A4, SERPINA7, SNRPA1, CP, DERL1, ARF5, STAT1, PRPS1, OS9, NUDCD3, RGL2, USP14, UBE2V1, BUB3, PURA, TYK2, KAT8, ARG1, NFATC2IP, MYDGF, TOX4, RPS21, RPL10A, UBE2M, HBG2, DNAJB1, TPM3, MAGOH, SMG5, KNG1, EIF3B, ELAVL1, VPS4B, RBM7, CTPS2, ATXN10, RUFY1, BECN1, HMGB1, EHD4, GTF3C5, CAPN1, APOC2, PRPF6, COPB2, RPL36, SERPINB1, CASP10, DIPK2A, FGB, MORF4L2, HLA-C, NUP88, FBXO7, MFAP1, EXOC1, PRPF31, GUK1, FSCN1, ARHGEF37, MAPK1, YWHAG, DCK, SUPT5H, MED15, SAA4, UBA2, MOB1B, SEC24A, RPS15, EEF2, SFSWAP, RTN4, PPIL4, TRIM21, SRP68, IPO5, PSMC6, PRKDC, DOCK4, PPP1R13L, UPF3B, ARHGEF10, ARHGDIA, GBP1, AHNAK2, MARCKS, BMP2K, TMX1, MAPRE2, LPGAT1, GMIP, NOP2, SNU13, MARCKSL1, IFT27, SEC61G, ATF2, BPTF, SMG1, IRF3, RPS28, PPFIA1, C1orf35, HLA-A, ADCY5, CD93, THOP1, PPP2R1A, SRRM2, URB2, COLGALT1, RPL18, VASN, GTPBP4, CCDC124, DDX27, TXLNA, A1BG, COPS4, TAP2, SYTL2, EIF3D, APOA2, ARGLU1, RELA, ALYREF, LCP2, RPL32, GAR1, ZNFX1, ECPAS, HMGB2, GTF2B, STAT6, SERBP1, EXOSC2, ASCC3, HPX, P4HA1, P4HA2, MAP2K2, S100A9, ME1, CCM2, ARPP19, SSR4, H6PD, HBB, ZFYVE26, RAPGEF2, GIMAP1, RPL35, UBE2L3, NUCLEOLIN, DNAJB2, DIAPH2, SNRPA, NCDN, RPL26L1, AIF1, ARRB2, PBDC1, MTAP, CCDC6, NOS3, DDX60, CYTH1, ALB, DLGAP4, VRK1, RPSA, RAP2B, RBMX, PAK2, PRPF3, FLOT2, NME1, DDB2, SERPINA1, RPL23A, ALDOC, GDI2, MOSPD2, WRNIP1, RANGAP1, EP400, GYS1, RPL22, GPKOW, C3, XRCC5, MCM6, TAP1, TANGO2, ADPGK, MORC3, PSMB10, MAX, NFKB2, ITGAX, PIK3C3, ADISSP, EIF2B1, MCM2, EFHD2, BROX, TRIM25, EBNA1BP2, SNRNP200, CD58, MYD88, CCDC88A, PLBD1, CIT, PRKAA1, TARS1, RPL10, RASAL3, SERPINB6, PSMB1, PSMD9, CYB5R3, FKBP9, SLCO2B1, ANXA4, CPNE3, SUPT4H1, PON2, CHTOP, GMPS, GPNMB, MAPK14, APOC3, ATM, TCIRG1, MYBBP1A, ZNF598, WNK1, APOBEC3F, TIPRL, RPS10, RPA1, LIPA, VAMP5, RPL23, BTN3A3, BLVRA, RPL19, ISG15, PRPF19, VCAM1, ZC2HC1A, AHSG, ABR, SPTA1, GAS2L1, SAMD9L, ZNF384, BTF3L4, EIF3C, DAZAP1, DENND3, SLC4A1, PDCL, SAE1, NUCB1, NUP107, MGAT1, PALD1, HNRNPAB, TRADD, SNRPD3, CASKIN2, CDC42, APAF1, H2BC21, VCP, TRIR, MRGBP, VPS16, BICD2, NAP1L1, LNPK, FBXO38, ARHGAP31, MAGED2, APOC1, CD36, B2M, AKAP8L, TMTC3, ALOX5, RNF213, ICAM2, RPL6, STIM1, FOCAD, HPN, GPRIN3, WDR75, ECE1, ARFGAP3, ZGPAT, FTL, ATP8A1, GNL3, PIN1, MOB3A, C8orf33, CHMP4B, HGH1, RPS6KA4, RAB32, PRTN3, EXOSC9, FES, USP5, KDSR, SMARCA5, RPS25, GPX7, CYLD, CDK7, SQSTM1, TNPO3, SFXN3, GABPA, HYOU1, PRKD2, CARS1, RPL37A, PABPN1, IMPDH1, RPL8, SF3B1, HRG, RBM17, CTBP2, APOL3, UGGT1, LARP7, PDIA5, RRBP1, SERPING1, UBXN7, HAT1, NT5DC2, PLEKHA2, TNPO2, RNH1, ENO2, SIPA1, TOR1B, TATDN1, NCBP2, GBP4, PML, FTH1, RPS20, TXNL1, MCM5, SNRPB2, APEX1, CLP1, EIF4G3, CFB, ENSA, PTGS1, NT5DC3, POLR2B, RPS17, NEDD4, DYNLL1, EIF4G1, RAB3D, CDK18, CENPC, SPTB, PLOD3, PSMF1, RPL24, NCOR2, WAPL, TPP2, TSC22D4, PGGT1B, TXNDC9, SART1, APBB1IP, PFDN6, CWF19L1, BRD2, ANK1, ANP32B, DCTN1, KPNB1, SMAD3, FAF2, EEF1D, IFIT5, AP2S1, BCL10, PFDN1, YWHAH, POLR1G, RSRC2, SH3BGRL3, IGLL5, CTDP1, TCOF1, HK3, PRMT1, HLA-B, NPC1, CENPB, CZIB, SSB, RACK1, RAD50, DNAJC9, TMEM242, KRTCAP2, SP3, FKBP5, CETN2, SRP14, ITGA3, RIPOR1, HNRNPUL2, RNGTT, HCK, ARF4, OLA1, IFI16, MYCT1, IRAK1, DDOST, RPLP2, ABI3, PFN1, RPRD1B, SRSF6, SRGAP2, RPS19, RPL13A, TLE3, SERPINA3, LRSAM1, FN3KRP, PARP9, IL4I1, ASPH, S100A10, TAPBPL, PPIL3, IGBP1, YBX1, MAPK13, RAP2C, NASP, SMAD4, RASIP1, THOC5, EIF4A1, GPLD1, GNL1, CBX3, CSNK1E, XPOT, PPP1R11, CUL2, RIC8A, EIF4H, EPS8, FUBP1, ATP11B, DIS3, RAD23B, SF3B2, RPS12, UPP1, DDX20, PLXND1, FGA, AAAS, DVL2, TPR, PTPN12, RFC4, MSH6, UTP4, UBE2V2, CHMP4A, PLG, NFKB1, VPS11, TUBB3, POLR2E, LCAT, CYRIB, PLTP, PLOD2, SND1, CUL4B, DOCK5, THEMIS2, FCGR1A, UNC93B1, NUP85, ZCCHC8, NUP93, HLA-DPB1, PTPN6, METTL14, HDGFL2, CSTB, CCDC9, PDIA3, MICAL3, ALDH3B1, NAT10, PECAM1, NNMT, IAH1, ACLY, TMED7, SPATS2L, APOB, U2AF1, CDC5L, GCLM, SIRPA, CUTC, SEL1L, TMED2, MTREX, PPP6C, GIMAP8, ANXA5, FBXL8, PPIL2, ATXN2L, CDS2, IGFBP3, HDAC3, ARHGAP27, RBM15, RPL38, TAPBP, CLIC1, RPL7A, IFI35, APOL1, FCER1G, NCOR1, FABP5, TRIP12, EIF3A, KMT2A, TPD52L2, BPNT2, MSH2, SNX33, SUB1, VPS35, TARDBP, INTS7, INPP5F, NME7, EPB41, DDX23, BRI3BP, RPL13, CORO7, CTDSPL2, PGLS, MDP1, AQR, HPCAL1, TMED10, RPS23, RPL15, TBCB, PLIN2, GDI1, ASH2L, RPL17, MCM3, TCERG1, RALY, RAN, YWHAZ, MMRN2, RO60, PPP1R7, C11orf98, TMEM123, GBP2, HLA-DRA, SYNGR2, APOL2, LTV1, CREBBP, FLOT1, INF2, TDRD7, IRF5, ERGIC3, DDX39B, HBZ, WDR70, PAFAH1B1, RCC2, THOC3, TBC1D8B, MED23, DIP2B, RAPGEF1, ASCC1, CPOX, SLC2A1, NAMPT, RPS15A, INPPL1, SMG8, SEPTIN9, CA1, PDK1, IFIT3, PCNP, PPM1G, RIGI, PDCD5, TCAF2, LMNB1, ENY2, RPS8, TF, TRIM22, BCL2, SEC61B, RNF123, NUP43, SRSF1, EIF3F, AMZ2, MAP3K4, TUBGCP4, SNUPN, METAP2, CALML3, HLA-DMB, HNRNPH1, ETF1, DHX15, DDX5, EXOSC8, YBX3, DCP1B, ATRN, HEATR6, PPM1F, CSPG4, CHMP2A, PARVB, IPO9, PSMA2, NUP205, SRP72, DPP9, STT3A, CLIP2, EIF3E, TBL2, FBLL1, NBN, DDX6, ITPR3, ALDOA, GIT2, SUPT6H, HEBP2, STAT2, HPR, PRPF8, RRP15, SLC16A3, TMED9, CTBP1, DNPEP, RRP7A, UBE2N, ANP32E, THG1L, HAUS5, IFIT1, NOL3, PPP1R9B, TRIM47, RCN1, PGM2, IFIH1, THUMPD1, PFDN4, PARP14, EIF2AK4, PFKP, NOP56, ABCE1, MATR3, TUBAL3, UTP20, NAGK, TANC2, PCBP2, ASNS, ARIH1, SWAP70, EML1, DENND4A, DDX42, RB1, STIP1, DUS3L, UBE2R2, HSPB8, PDAP1, NUTF2, NUDT18, SRSF2, NCKIPSD, LPCAT1, CD63, ITIH4, UBE2D2, RAB33B, AMPD2, NOL11, AKT1S1, PHC2, WARS1, DDX19A, RAB2A, IKBIP, TMPO, PTBP1, VMA21, CDK4, PTPN1, EIF4A3, MAP2K3, PAXBP1, UNC45A, NUDCD2, DDX1, RPS2, HSPA14, CDC37, DOCK8, SERPINA6, TBL1XR1, STK10, QPCTL, LRG1, SARS1, MCTS1, TAB1, DMAP1, STX16, FAT1, AP4S1, TRIM32, DKC1, PARP10, EIF5A, NACA, PLOD1, PIK3CD, ZNF207, MID1, SERPINF2, CDK2, DBR1, PANK4, TANK, BLVRB, RAD23A, PIK3R4, GIMAP5, RPL3, SARNP, GMPPA, SNCA, CAST, RPL11, SYNJ1, ZC3H13, USP15, ZC3HAV1L, CASP8, SCRN1, SEC61A1, TCP11L1, PGM2L1, DDI2, CHMP1B, ABCC1, MICALL1, ZFP36L1, TMEM179B, CHMP6, ANKLE2, ERG, PNN, SLC14A1, FNBP4, LYSMD2, CASP1, DNASE2, CNOT9, PAPOLA, FGG, H1-5, OTUD6B, MVD, PSEN1, TAOK3, ARHGEF7, TNPO1, MACROH2A1, SFPQ, CNOT3, EPB42, SSR3, GIT1, TXNIP, UBE2O, PLVAP, LXN, SF1, RPL28, HPF1, RPS24, SART3, SRP54, POFUT4, AP3S1, BPGM, TAF15, RAB7A, ACSL3, H2AZ1, PPWD1, NR2C2AP, CLCC1, PTPN2, NELFB, PSMC3, CUL3, MCM7, PIP5K1C, CD74, ITPRIP, UFM1, HSD17B7, ADRM1, PCYT1A, SCAF11, FBXO4, BAG3, RPL31, VBP1, HNRNPA1, CDC73, LDHA, RCC1, CDH5, ARHGDIB, NOL10, CDV3, TEAD3, SLC9A6, S100A8, AFM, FUBP3, OAS3, SF3B3, TOR4A, SAMD4B, ESAM, SET, STOM, PYCARD, PRKAR1A, EIF5, TTC28, RPS18, ASCC2, RGS12, RPN2, MAPK3, INPP1, ANKRD13A, PRDX4, NUB1, ARHGAP26, CRTC2, PRKCH, DOCK6, ZPR1, TTLL12, NCF1, LPCAT4, RPL5, NCKAP1L, SPATS2, DDX3X, ERO1A, ACYP1, MBOAT7, EIF3I, MAP3K11, EIF3H, STMN1, CCDC43, KIF2A, EGFR, EIF2S2, FNTA, EIF1B, NHLRC2, MAD2L1, RPA2, KPNA6, SRSF3, PSMA4, DDX21, FKBP11, RPL29, TSR1, SLC2A3

Column: mmc2.xlsx-PC_proteins_up_vs_tumor_and_NAT-gene_od
Genes (263): RFTN1, C1R, PPP1R12B, LRP1, APCS, TAGLN, MYO1D, PDLIM4, TGFBI, LASP1, SARM1, THSD4, PLN, LMOD1, CAVIN3, PLAT, SSPN, FBLN1, MAMDC2, DAPK3, LAMA3, AEBP1, SORBS2, MFAP2, PALLD, LUM, HMCN1, SVIL, NIBAN1, MGP, PDE5A, C11orf96, MATN2, SEPTIN4, SLIT3, LAMA2, SMTN, GPC6, MYL6, OGN, RCN3, CXCL12, CNTN1, SYNPO2, ADAMTSL4, CES1, ISLR, MICAL2, ASPN, PCOLCE, FLNA, TRIL, C1orf198, FBN1, ZYX, FMOD, LTBP2, BGN, COL6A2, CCN2, DACT3, EFEMP1, TMEM119, CYBRD1, CPXM2, NFIX, ZEB2, GPC1, CDC42EP5, COL1A1, VCL, HSPB6, PGM5, HSPB7, VTN, CACNA2D1, PRELP, ADGRE5, FRZB, PTX3, SNX18, HSPG2, DSTN, ARHGAP1, DES, ACTN2, ITGA1, BST1, VCAN, DAAM2, IL33, LRRC32, FBLIM1, PDLIM5, ITGA7, TGFB1I1, SGCD, COL3A1, ELN, COL1A2, CD248, THBD, MEGF6, FXYD1, PRG2, NOTCH3, SORBS1, ITGA11, CCDC102A, AOC3, CMA1, PCDH7, SMOC2, TPM1, THBS3, INPP4B, ACTBL2, EMILIN2, RECK, CNRIP1, LOXL1, ACTN1, COL4A2, CDC42EP1, FILIP1L, ANTXR1, DPYSL3, ISYNA1, CD44, ENAH, PRNP, TAGLN2, NXN, HTRA1, FBLN2, RSU1, CBR3, SORBS3, NEXN, PDLIM3, RNASE3, TMEM43, SEMA3C, CLEC3B, PYGM, SH3D19, FHL2, MXRA8, CPA3, MAP1B, COL14A1, CNN1, COL5A2, FMO3, ILK, ABI3BP, COL8A2, SRPX, OLFML1, DCN, COL16A1, MFAP5, COL6A3, CAVIN1, LTBP1, EBI3, MAP1A, CALD1, MFAP4, MSRB3, EMILIN1, TMOD1, ADAMTSL3, ITGA8, CSRP2, MYH10, CCDC80, EPX, FHL3, ATR, COL8A1, MFGE8, NT5E, COL4A1, CTHRC1, TPM4, COL2A1, HAPLN3, COL28A1, GEM, PTGIS, OLFML3, EFEMP2, PODN, REM1, PDGFRB, SDC2, ALOX5AP, DTNA, COL5A1, JPH2, DMD, COPZ2, DPT, KANK2, RRAS, PRKG1, LMCD1, COL12A1, TPM2, GNB4, PARVA, THBS2, LTBP4, CNTN4, CNN3, PDLIM7, SGCB, PDE3A, TNXB, FLNC, MICALL2, TNC, MYL6B, MYL9, EPB41L2, IRAG1, SRPX2, CNN2, MPZL1, SLMAP, SCARF2, KRT17, MRC1, KRT5, DCLK1, GUCY1A2, CSRP1, FHL1, SGCE, LDB3, ITGA9, GLIPR2, COL6A1, PLCD3, F10, MYH11, CRIP1, PPP1R14A, MMP7, ART4, CLEC11A, ACTA1, DDR2, MUSTN1, FBLN5, LPP, MMP23B, TGFB2, PWWP2B, COL15A1, MYLK, RAB23
